Paper: PMC7905090
Source: Rummagene, which extracts columns of genes from supplementary tables. Genes are given as human symbols even where the study used another organism, and not in the table's order.

Column: Table_1.docx-0-Gene
Caption: and stability (17–19). For convenience, we list recently reported tumor-effectible RNA editing sites in **Supplementary Table S1**  Click here for additional data file
Genes (27): AZIN1 RHOQ PTPN6 HNRNPLL SERPINB6 EEF1A1 COG3 MDM2 PODXL CYFIP2 HSP90AB1 KCNA1 FLNB CDC14B IGFBP7 CCNI NEIL1 BLCAP CDK13 GLI1 ARHGAP26 DHFR IFI30 STAT3 AHR COPA SLC22A3
